Gene lists read by software from the paper's tables and supplementary files (Rummagene). Names were converted to human gene symbols, whatever the organism studied; row order is not kept.

Genes (5): HRAS NOTCH1 PIK3CA PTEN TP53
Column: cbm-11-03-145.nxml--Gene
Caption: glycolytic phenotype appears to be a universal feature with good prognostic potential. Intriguingly, as **Table 1**  Common genetic mutations in HNSCC and their implication for tumor cell metabolismLoss of function mutations/deletionsTP53NOTCH1PTENGain of function mutations/amplificationsPIK3CAHRAS

Paper: PMC4197426
